Paper: PMC4826706
Gene lists read by software from the paper's tables and supplementary files (Rummagene). Names were converted to human gene symbols, whatever the organism studied; row order is not kept.

Column: JIR2016-6473204.nxml--Cytokine
Genes (10): IFNA1, IL6, IL1A, IL10, TNF, IL17A, IL18, IL5, IL4, IL2
